Source: Rummagene, which extracts columns of genes from supplementary tables. Genes are given as human symbols even where the study used another organism, and not in the table's order.

Genes (353): EIF5A SERPING1 APOB MASP1 F9 FGFR1 GLIPR2 SELP BRK1 AHSG EIF4H SNX12 CFHR4 FCN3 UBR1 C1S YWHAB ENO2 HGFAC TIMD4 ITIH2 PGK1 PKM CAST PRNP F10 CHRDL1 RBP4 CD93 IGF2 APOA2 CLEC3B CAP1 VCAM1 FBN1 C4BPA MANSC1 LYVE1 PON1 CLIC1 KNG1 CPN1 CFHR1 C8G CP DDT PGLYRP1 PCSK9 C8B ECM1 VSIG4 S100A11 PRDX6 ICAM1 ABI3BP PTPRG DBNL ARHGDIB SLURP1 C3 SOD3 FGG PSAP PLEK SPARCL1 C5 LUM YWHAZ CNN2 MARCO HPX GP6 PCOLCE RPS12 CRKL CCN5 PF4V1 KRT10 SIRPA CD59 UBE2L3 CD14 CCL14 LYZ CCL15 C4BPB CEACAM1 RPS5 PPIF SLPI PLVAP SERPINF1 QSOX1 GRN FGL2 SPARC C1QB FGFBP2 CACNA2D1 KRT6B ALDOB PROC C1RL DDAH2 ALDOA SERPINC1 TFPI SPINK5 APOH PGLYRP2 CD300A TAGLN ENO1 CSRP1 HINT1 LGALS3BP TPI1 DPEP2 FCMR SH3BGRL3 GIP NOTCH3 F12 PTGES3 AGT PGAM1 OAF LCAT DBH PRDX2 IGFALS NPC2 CFHR5 C8A VCP CLTB MTURN TGFB1 FOLR2 VTN CTSD TAGLN2 CST1 C7 CTSB CST6 PZP COL6A3 ATF6B CFL1 OLFM1 LGALS1 CHIT1 GP1BA NTRK2 CALR CST3 ITIH3 SERPIND1 PRDX1 RARRES2 BST1 COMP EMILIN1 PXDN LYPLA1 TFF3 TFF1 KRT1 APOE F2 CLU FN1 ORM2 F11 PEBP1 C1R COX6B1 MDH2 APP INHBE HSPG2 ACP1 CHL1 ETFA GM2A PRDX5 CTSS SRGN PARK7 TSKU NAP1L1 A2M FCGR2A FGB IGFBP1 INHBC MASP2 PSAPL1 SCP2 PTPRC PROZ AMBP AFM RNASE1 ANGPTL6 DSTN ZYX NICOL1 IGFBP3 LILRA3 PEAR1 IGFBP5 LSAMP CSF1R CFHR3 CFP FETUB LRG1 SHBG IGFBP4 TIMP1 S100A8 YWHAG ACTC1 SNX3 TLN1 MCAM ALDOC CFHR2 SOD1 AK2 CD163 ADAMDEC1 APOM FAM3C FKBP2 IGFBP2 DKK3 FABP1 C1QC CCL5 AK1 GSN RNASE4 ATRN GAPDH F13B MANF LPA PLG CPN2 CRTAC1 GDF2 SERPINA3 KRT9 MEGF9 GLRX PPP1R14A LCN2 IGF1 CNPY2 VASN GPX3 GRB2 VASP SFTPB CPB2 SH3BGRL2 SERPINA10 PI16 THBS1 DMTN C1QA HINT2 ITIH1 LHB DAG1 C4A C9 SELL PFN1 APOF ITIH4 MAPRE1 PRG4 ANG CFI BIN2 FBLN1 CAMP NEGR1 LTBP4 METAP1 MTPN PIN1 CFD FABP4 NIT2 FGA COLEC11 IGFBP7 C2 MBL2 CFH BCHE NCAM1 STIP1 COL1A1 CD44 HRG MST1 PPIA LIMS1 PDLIM1 PF4 ADAMTSL2 TIMP2 ORM1 CADM1 HABP2 CDA THBS4 C4B MB NOTCH2 A1BG C1orf56 SPINK1 FKBP1A CRISP3 IGFBP6 TTR GOLM1 B2M ABRACL GC PPBP DSC1 KLKB1 CD248 CD5L EFEMP1 ADAMTSL4 TREML1 APOD TPM4 NEXN FCN2 RGS10 LTBP1 C6 SELENOP
Column: gm169-S4.XLS-add_Supp_Table3_bw-Supplementary_Table_3_Stroke_case_versus_control_log_base2_-transformed_concentration_ratios_for_all_quantified_proteins
Caption: CHD risk; and three proteins, apolipoprotein A-II precursor (APOA2), peptidyl-prolyl isomerase A (PPIA), and IGFBP**4**  Additional file 4Table S3. Stroke case versus control log(base2)-transformed concentration ratios for all quantified proteins  Click here for file

Genes (46): RNASE1 CD5L COL6A3 IGFBP6 MTPN QSOX1 FETUB GLIPR2 F2 IGFBP2 C8A SERPINC1 B2M PIN1 MANSC1 ADAMTSL2 GC KLKB1 CADM1 C6 HLA-DRB5 CD59 CSF1R CPB2 PPIF FCN3 RBP4 LILRA3 F13B IGFBP4 HPX PRDX2 PPIA DSC1 ADAMTSL4 GRN ITIH4 APOA2 LCN2 CTSD GRB2 HGFAC COL1A1 IGF2 CD14 CFHR5
Column: gm169.nxml--Protein
Caption: or both of E+P or E-alone in earlier proteomic discovery work [10], while Table **4**  Proteins having some evidence (P < 0.05) of concentration difference between stroke cases and controls that are altered (P < 0.05) by postmenopausal hormone therapyProteinAPOA2PPIAIGFBP4F2C6LILRA3HPXIGFBP6IGFBP2GCCADM1COL1A1COL6A3RNASE1ITIH4KLKB1B2MSERPINC1FCN3HGFACRBP4CFHR5PRDX2C8AFETUB

Genes (25): APOA2 SERPINC1 COL6A3 HGFAC CFHR5 FCN3 COL1A1 C8A ITIH4 RBP4 IGFBP4 CADM1 GC RNASE1 IGFBP6 LILRA3 IGFBP2 C6 HPX F2 FETUB PRDX2 B2M PPIA KLKB1
Column: gm169.nxml--Unnamed_0

Genes (338): C1QA FHL1 BST1 YWHAG SOD3 APOF SH3BGRL2 C1S GAPDH LCAT F12 CCL18 SPARCL1 CLTB DSC3 CFI C4A CP PLTP IGFBP3 OAF SLURP1 SHBG DAG1 ACTB COLEC11 HP LTBP2 FGFR1 A1BG C6 S100A8 F2 INHBC AMBP PF4V1 DBH CD59 ADAMDEC1 THBS4 ROBO4 MASP2 APCS GOLM1 TPM4 PGLYRP2 VASN CFH CFD APOD ITIH4 APOE RNASE1 C8G PDLIM1 PROC PGAM1 ACTR3 APOA2 AHSG CRELD1 SIRPA PI3 C4B PLEK SFTPB ANG SELP PEAR1 TNC LDHB LCP1 TREML1 LTF LUM MTPN EFEMP1 PI16 CORO1A INHBE NAP1L1 ASGR2 QSOX1 PAPLN CPB2 CCN5 TLN1 GSN CHL1 TGFBI RARRES2 F9 PPBP APOC4 PTGES3 SPINK5 TIMP2 GP1BA PKM SH3BGRL3 APOB CD163 FN1 SPON1 GC SOD1 CLU PRG2 LGALS3BP ARHGDIB NOTCH3 APOM C4BPA LILRB5 NOTCH2 PZP FCN3 C1orf56 FERMT3 STIP1 LEAP2 FGL2 CPN2 GLIPR2 C2 PLG CCL14 HSPG2 BTD CADM1 CNPY3 CACNA2D1 MFAP5 DMTN PF4 ALCAM ITIH2 IGFBP4 TIMP1 C1QC IGFBP6 ANGPTL3 CFHR5 AFM PCOLCE ORM1 LPA F13B VCAM1 CD14 PEPD SPARC ECM2 GP5 GSTO1 IGFBP2 PFN1 ADGRG2 CFHR4 IL6R CD248 HSPA8 CSF1R CAMP HINT1 APP RBP4 COMP CLIC1 NCAM1 UBR1 FETUB PDGFB YWHAB YWHAZ IGF1 PDIA3 KNG1 CALR CFHR3 ABI3BP ACTN1 SCGB3A1 REG3A ADAMTSL4 NTRK2 SRGN LDHA CD5L ABRACL CFHR1 PEBP1 ACTA2 ZYX C7 VTN FBN1 MAPRE1 C8B LYZ TGFB1 ITIH1 SERPIND1 HPX IGFBP7 LIMS1 PROZ CFL1 MEGF9 PLA2G7 TFF3 F5 IGF2 C1R ERP44 VASP ATP6V1G1 LASP1 MST1 SELL A2M CNN2 C8A MBL2 CRTAC1 VWF FKBP2 VCP SERPINA3 C4BPB LYVE1 NEGR1 RTN4RL2 MANF SERPINF1 CCL16 CD44 IGFALS HAVCR2 SLPI FCGBP ENO1 TAGLN2 MASP1 HABP2 ATF6B CPN1 EPHA1 FGG CD93 IGFBP1 LILRA3 TPI1 IGFBP5 VCL MMRN2 CLEC3B SELENOP ATRN PGK1 COL6A3 STC2 HRG CFP PIK3IP1 CTSS CCL5 ICAM1 AZGP1 MARCO FOLR2 F13A1 PODXL CRISP3 VNN1 FKBP1A MINPP1 CHRDL2 SERPINC1 PRG4 TFPI CSRP1 F10 TREML2 C1QB SPON2 SERPING1 ORM2 ADAMTSL2 CEACAM1 PROS1 ALDOA B2M APLP1 NOTCH1 COL1A1 SLC39A14 GPX3 APOH C3 GP6 F11 PPIA ACTC1 RNASE4 FGB ECM1 FLNA LTBP1 CST3 KLKB1 HGFAC PON1 PTPRC NPC2 C5 MMP2 CFHR2 CAP1 FCGR2A FBLN1 C1RL ALDOC LSAMP PCSK9 THBS1 FSTL1 BCHE PRDX6 FGA JAG1 EGFR ENPP2 C9 PRKCSH MCAM EIF5A SERPINA10
Column: gm169-S3.XLS-add_Supp_Table2_bw-Supplementary_Table_2_CHD_case_versus_control_log-transformed_concentration_ratios_for_all_quantified_proteins
Caption: for B2M, ORM1, PPIA, and IGFBP4 separately for each plasma pool pair. Additional files **3**  Additional file 3Table S2. CHD case versus control log-transformed concentration ratios for all quantified proteins  Click here for file

Paper: PMC2923740
